Source: Rummagene, which extracts columns of genes from supplementary tables. Genes are given as human symbols even where the study used another organism, and not in the table's order.

Genes (6): CCL3, S100A8, MRC1, NLRP3, S100A9, CXCL11
Column: jir-17-3785.nxml-Table_2-Gene

Paper: PMC11182881
